Paper: PMC7251315
Gene lists read by software from the paper's tables and supplementary files (Rummagene). Names were converted to human gene symbols, whatever the organism studied; row order is not kept.

Column: main.nxml--Gene_symbol
Caption: there were no changes in expression levels of the other lysine demethylases, post treatment (**Table 1**)  The expression fold change of 27 histone lysine demethylases in SGI-110 treated RH30 cells relative to untreated controlsKDM5BHRKDM7AKDM4DKDM2AKDM3APHF8KDM1BKDM2BKDM5AKDM5CKDM6AKDM1AKDM3BUBE2BUTYKDM4BHSF4KDM4AKDM6BKDM4CJMJD1CPHF2KDM5DKDM8RIOX1RIOX2
Genes (27): UBE2B, PHF8, KDM8, KDM4B, PHF2, KDM3A, KDM6B, KDM4C, HSF4, RIOX1, KDM5A, KDM3B, UTY, KDM5D, KDM1B, KDM1A, RIOX2, KDM4D, HR, JMJD1C, KDM2A, KDM6A, KDM7A, KDM5B, KDM4A, KDM2B, KDM5C
